Paper: PMC5456278
Source: Rummagene, which extracts columns of genes from supplementary tables. Genes are given as human symbols even where the study used another organism, and not in the table's order.

Column: diseases-04-00022.nxml--PII_AO_Enzyme
Caption: their effect on PII/AO gene transcript/protein abundance and/or enzyme activity can be found in **Table 1**  Summary of human, animal, and in vitro studies of the effects of glucosinolate hydrolysis products on phase II and antioxidant enzymes; updated from [73]CATGCLGCLCGCLMGPXGPX3GSRGSTAGSTA1GSTA1/2GSTA2GSTA3GSTA4GST eGSTeGSTMGSTM1GSTM3GSTM5GSTPGSTP1GSTP1/2GSTTGSTT3HO-1NQO1SODTXNRDTXNRD1TXNRD3UGT family 2UGT1A1UGT1A6
Genes (21): CAT GCLC GCLM GPX3 GSR GSTA1 GSTA2 GSTA3 GSTA4 GSTM1 GSTM2 GSTM3 GSTM5 GSTP1 HMOX1 NQO1 SOD1 TXNRD1 TXNRD3 UGT1A1 UGT1A6
